Paper: PMC8019574
Source: Rummagene, which extracts columns of genes from supplementary tables. Genes are given as human symbols even where the study used another organism, and not in the table's order.

Column: i2331-5180-7-4-19.nxml--Biozorb
Caption: **Table 2**  Dose difference under the 6 clips between film (F) and RayStation (RS) calculation ([F−RS]/background dose × 100%)Raw CT0-cm depthLP1LP2SP1SP2SP3SP42-cm depth
Genes (5): SP3 SP4 SP1 RPLP2 SP2

Column: i2331-5180-7-4-19.nxml--Marker
Caption: **Table 2**  Dose difference under the 6 clips between film (F) and RayStation (RS) calculation ([F−RS]/background dose × 100%)Raw CT0-cm depthLP1LP2SP1SP2SP3SP42-cm depth
Genes (6): RPLP1 SP2 SP1 SP4 SP3 RPLP2
